Paper: PMC8742037
Source: Rummagene, which extracts columns of genes from supplementary tables. Genes are given as human symbols even where the study used another organism, and not in the table's order.

Column: 41598_2021_Article_4423.nxml--No
Caption: polygamous females was, on average, higher than that of monogamous females (FPT hypothesis: prediction **1**)  Model selection for mating status change and local survival probabilitiesFemales—mating status changeF1F2F3F4F5Females—local survivalF6F7F9F10F11F12F13F14F15
Genes (9): ATP5PF, F10, F11, F12, F2, F3, F5, F7, F9
